Source: Rummagene, which extracts columns of genes from supplementary tables. Genes are given as human symbols even where the study used another organism, and not in the table's order.

Genes (96): ABCB11, ACSM1, ACTL6A, ADAMTS2, ADH1C, AMFR, ANGPTL5, ANK1, ASXL1, ATAD2B, ATG4B, ATM, BIN1, CAMTA1, CCDC17, CDK13, CHEK2, CHPF, COG2, COL12A1, CRB2, CUX1, CYP2C18, DNMT3A, DYNC1H1, ENPP4, EZH2, FAT3, FBLIM1, FHDC1, FLNA, FTMT, G3BP1, GDF1, HPS4, HSPA12A, IDH1, IDH2, IGF2BP2, IRF2, JAK2, KIFC1, KRT8, KRTAP6-2, LRIT2, LRTM3, ME1, METTL1, MPL, MRPL2, MVK, MYH14, NAGA, NMNAT2, NR0B2, PGBD1, PHACTR3, PHIP, PITPNM3, POLE, PTPDC1, PTPRQ, PXDN, RB1CC1, RBBP4, RBM26, RETNLB, RGS12, RNF220, RUNX1, SEC31B, SF3B1, SLCO5A1, SMC6, SP3, SPATA13, SRSF2, TET2, TH, THYN1, TIGD4, TLL2, TP53, TRIM9, TRPM1, U2AF1, UBA1, UNC5B, UNC5D, WDR64, WNK1, ZBTB33, ZFHX4, ZNF318, ZRSR2, ZZEF1
Column: leu2017172x1.docx-0-Gene_Name
Caption: Click here for additional data file

Genes (46): ABCB11, ANGPTL5, ASXL1, ATM, CAMTA1, CCDC17, CRB2, DNMT3A, EZH2, FBLIM1, G3BP1, HPS4, HSPA12A, IDH1, IRF2, JAK2, LRTM3, ME1, MYH14, NAGA, NMNAT2, NR0B2, PHACTR3, PTPDC1, PTPRQ, RB1CC1, RBBP4, RETNLB, RNF220, RUNX1, SEC31B, SF3B1, SMC6, SP3, SPATA13, TET2, TH, TLL2, TP53, U2AF1, UBA1, UNC5B, WDR64, ZBTB33, ZNF318, ZRSR2
Column: leu2017172x1.docx-1-Gene
Caption: Click here for additional data file

Genes (38): ACSM1, ACTL6A, ADH1C, ANK1, ASXL1, ATAD2B, ATG4B, CDK13, CHEK2, CHPF, COG2, COL12A1, CYP2C18, DNMT3A, ENPP4, FLNA, FTMT, IGF2BP2, IRF2, KRT8, KRTAP6-2, LRIT2, MPL, MVK, PGBD1, POLE, PXDN, RBM26, RUNX1, SF3B1, SLCO5A1, SRSF2, TET2, TP53, TRIM9, ZFHX4, ZRSR2, ZZEF1
Column: leu2017172x1.docx-3-Gene_Name
Caption: Click here for additional data file

Paper: PMC5729336
